Gene lists read by software from the paper's tables and supplementary files (Rummagene). Names were converted to human gene symbols, whatever the organism studied; row order is not kept.

Genes (10): MCM4 BUB1B RFC4 AURKA MAD2L1 TOP2A CDC6 PCNA CCNB1 CDK1
Column: 41598_2024_Article_57320.nxml-Table_2-Gene_Symbol

Paper: PMC10959922
